Paper: PMC8417535
Gene lists read by software from the paper's tables and supplementary files (Rummagene). Names were converted to human gene symbols, whatever the organism studied; row order is not kept.

Column: fonc-11-713561.nxml--Biomarker
Caption: study design. Modified REMARK criteria were applied to assess the completeness of reporting (Supplementary **Table 1**)  IHC biomarkers related to overall survival of laryngeal or pharyngeal SCCEGF-like D7HER1HIF1αTIP30VEGF-Cp16*p53*p63MAGE-A9β-cateninDKK1Kif2aLAMP1LAMP3TIMP1TROP2ZEB2*Metadherin*GpX1GRP78pS6SGLTFADDGemininMAP17MCM7NDRG3ABCB1ABCG2KLK6PINCH1SIAHSOX2ZFXASCL1Ki-67*PHF8PTOV1SHIP2ZNF703γ-H2AXTNFSF13ADAM10COX-2NF-kB
Genes (28): HTATIP2, TIMP1, DKK1, SOX2, EGFR, ZNF703, ASCL1, ADAM10, INPPL1, HSPA5, LIMS1, ABCG2, LAMP1, PTGS2, ABCB1, FADD, PDZK1IP1, LAMP3, NDRG3, ZFX, ZEB2, TACSTD2, PTOV1, TNFSF13, MCM7, KLK6, PHF8, NFKB1
